Paper: PMC12411238
Source: Rummagene, which extracts columns of genes from supplementary tables. Genes are given as human symbols even where the study used another organism, and not in the table's order.

Column: 41390_2025_Article_3828.nxml-Table_1-Gene_Name
Genes (9): ADM CFTR CLCN2 KDM3A NKX2-1 NR3C1 PCYT1A SLC2A1 VEGFA

Column: 41390_2025_Article_3828.nxml-Table_2-Gene_family
Genes (8): AQP3 AQP5 CLCN2 KDM3A MINDY4 NKX2-1 NR3C1 NR3C2
